Paper: PMC7316346
Source: Rummagene, which extracts columns of genes from supplementary tables. Genes are given as human symbols even where the study used another organism, and not in the table's order.

Column: ppat.1008590.s008.xlsx-A_GO_T_CELL_RECEPTOR-Unnamed_1
Caption: Fig 11A, Table A and B in **S2 Table**  Gene profiles in listed GSEA plots.A. “Go_T_cell receptor _complex”. B. “Go_T_cell receptor _complex”. C. “Hallmark_epithelial-mesenchymal_transition”. D. “Go extracellular matrix component”.(XLSX)  Click here for additional data file
Genes (19): CD8B, CD247, CD8A, CD4, CD3G, STOML2, CD6, SYK, TRAT1, CD3E, ALCAM, ZAP70, CD3D, APBB1IP, CARD11, PTPN6, CEACAM1, SKAP1, BCL10

Column: ppat.1008590.s008.xlsx-B_GAVIN_FOXP3_TARGETS_CLUSTER_x0009-Unnamed_1
Genes (78): CTLA4, IL33R, HSPA1B, CD81, GPLD1, ITGAE, PIM1, SYT11, PLAGL1, GSTO1, TNFRSF18, TTC7B, ENC1, PPM1L, IL2RB, VAV2, LCLAT1, CTTN, RFLNB, NOL4L, THEMIS, IL2RA, CAPG, TNFRSF1B, ARHGAP29, BACH2, ST3GAL6, PDK1, STON1, PRC1, TNFRSF4, MXD1, STX11, FAH, NFIL3, IKZF2, NEB, CDKN2C, CD83, HOPX, CHD7, GADD45B, MAP3K8, EPAS1, MMD, FRMD4B, NRP1, MCUB, TWSG1, TIAM1, PMAIP1, SEMA4F, CD79B, SLC22A15, SOAT1, RILPL2, TNFRSF9, MYO1C, MCTP2, OSBPL3, NIBAN1, MBNL3, SLC16A5, ACSBG1, ETFBKMT, IL1R2, ATP8B4, ALCAM, SWAP70, RRAGD, ANXA4, FASLG, GPRC5B, TANC1, PXYLP1, AOPEP, PRKAR1B, SEMA4A

Column: ppat.1008590.s008.xlsx-C_HALLMARK_EPITHELIAL_MESENCHY-Unnamed_1
Genes (115): COL6A3, FLNA, OXTR, FN1, ENO2, PRRX1, MMP14, VCAN, BMP1, CDH2, COL5A2, TGM2, MEST, IL15, DST, VIM, TIMP3, SERPINH1, LAMC2, SDC1, LRP1, WIPF1, CD44, LOXL2, TGFBI, MCM7, IL6, CXCL12, CALD1, TNFAIP3, LGALS1, ITGA5, COPA, PDLIM4, CD59, ITGB5, JUN, WNT5A, PVR, TPM4, FERMT2, RGS4, FAS, PFN2, GADD45A, TGFB1, CDH11, ADAM12, ITGAV, PLOD3, BASP1, FBN1, THY1, NT5E, IL32, ACTA2, FSTL3, FGF2, GLIPR1, DPYSL3, P3H1, TGFBR3, VCAM1, COL3A1, TNC, SGCB, GADD45B, CAPG, GEM, CADM1, TPM1, PDGFRB, SFRP1, FUCA1, COL1A2, COL6A2, PLOD1, EMP3, PLAUR, ID2, THBS1, GPX7, ECM1, COL5A1, PPIB, PTHLH, INHBA, VEGFA, TIMP1, ITGB1, COL16A1, TFPI2, MYL9, PLOD2, PMEPA1, COL5A3, COL1A1, RHOB, CXCL8, LAMC1, IGFBP4, FBLN5, SNTB1, LAMA2, TPM2, SPARC, SAT1, CALU, NOTCH2, SERPINE2, QSOX1, ANPEP, COL7A1, SDC4, ITGA2

Column: ppat.1008590.s008.xlsx-D_GO_EXTRACELLULAR_MATRIX-Unnamed_1
Genes (62): TNR, ADAMTS10, DAG1, LAD1, ITGA6, SERPINF1, LOXL2, LAMA5, LTBP1, SPARC, HSPG2, COL4A3, COL8A1, LAMC2, CD151, DLG1, ENTPD2, DST, COL3A1, ITGB1, SPN, FRAS1, COL1A1, MEGF9, ACHE, CASK, COL5A1, TIMP3, LAMA2, FBLN5, GSTO1, COL4A5, RELL2, COL5A2, P3H2, FBN1, SMC3, MFAP1, COL6A1, ERBIN, FN1, ANXA2, EFEMP1, TNXB, NID1, COL5A3, FREM2, COL4A4, AGRN, TGFBI, LAMC1, ANG, NPNT, TNC, COL6A3, COL7A1, TIMP1, SLC1A3, LAMB3, THBS4, COLQ, COL1A2
